Paper: PMC11902940
Gene lists read by software from the paper's tables and supplementary files (Rummagene). Names were converted to human gene symbols, whatever the organism studied; row order is not kept.

Column: medi-104-e41703.nxml-Table_1-Gene_ids
Genes (10): KTN1, ANKRD7, PLEKHA2, JAKMIP3, CSMD1, TAF3, TMPRSS15, TFRC, PLA2G4A, CD226

Column: medi-104-e41703.nxml-Table_1-Gene_names
Genes (11): CD226, CSMD1, TFRC, ANKRD7, TAF3, PLA2G4A, PLEKHA2, EEF1AKMT2, KTN1, JAKMIP3, TMPRSS15
